Source: Rummagene, which extracts columns of genes from supplementary tables. Genes are given as human symbols even where the study used another organism, and not in the table's order.

Genes (100): ABCA7, ADAMTS19, AGT, AKR1B15, ARL16, ARL4C, ARMCX6, ASF1A, ATP5MG, ATP9A, BBLN, BRME1, C1QBP, C3orf52, CCNDBP1, CHSY3, CLEC10A, CSPG4, CSTF3, CYRIA, DCTN6, EGF, EIF3K, EIF4EBP2, FBXO27, FES, GK3, GNA12, GPSM2, HNRNPA1L3, IDUA, IL12RB2, IL31RA, KCNIP3, KIAA1671, KLHL18, LAMTOR5, LIPT2, LONRF2, MEMO1, METAP2, MFAP1, MRPL47, MT-ATP6, MT-ATP8, MT-CO2, MT-ND2, MT-ND3, MTFMT, MYBPH, NDUFB9, NDUFS5, NDUFS6, NPIPA7, NPIPB15, NSA2, NTPCR, OAZ1, PAPOLB, PDAP1, PFDN2, PFDN5, PGAP6, PIK3R5, PLAAT3, PLAC8, POTEI, PPP2R2A, RCBTB1, RGN, RPL19, RPL23A, RPL31, RPS11, RPS14, RPS18, RPS27A, RPS29, SAFB, SLC35F1, SLC4A1AP, SNAPC1, SNX8, SPAG7, ST8SIA2, TECPR1, TGOLN2, TMA7, TOMM7, TRAPPC10, TSPAN33, TULP4, UBP1, UQCRB, UQCRHL, WDFY2, WIPF3, YKT6, ZBTB9, ZNF48
Column: 13395_2026_440_MOESM1_ESM.docx-1-RNA

Paper: PMC13729528
